Paper: PMC12343284
Gene lists read by software from the paper's tables and supplementary files (Rummagene). Names were converted to human gene symbols, whatever the organism studied; row order is not kept.

Column: DataSheet1.docx-6-Target_genes_in_CRC_pathway_2
Genes (5): AXIN2, CCND1, KRAS, PTPRJ, SMAD7
